Paper: PMC11794764
Source: Rummagene, which extracts columns of genes from supplementary tables. Genes are given as human symbols even where the study used another organism, and not in the table's order.

Column: bmr.0135.nxml-Table_1-Gene_symbol
Genes (5): RUNX2 SDHA TNFRSF11B LSS B2M
